Source: Rummagene, which extracts columns of genes from supplementary tables. Genes are given as human symbols even where the study used another organism, and not in the table's order.

Genes (18): ACTA2, ACTB, ADM, ATP2A2, B2M, COL3A1, GAPDH, GJA1, HIF1A, HMOX1, HPRT1, PGK1, PPIA, SDHA, SLC8A1, SOD2, UBC, VIM
Column: ijms-26-00218.nxml-Table_1-Gene

Paper: PMC11720517
